Gene lists read by software from the paper's tables and supplementary files (Rummagene). Names were converted to human gene symbols, whatever the organism studied; row order is not kept.

Genes (2162): C6orf47 HPS6 CTNNAL1 EFHC1 WDR75 ABCF2 RABL2A SNRK SPATA13 CUL5 SPAG1 BMF TJAP1 POMC RPS8 GRK5 MTDH HACL1 UBE2J2 STXBP5 C3orf18 SUFU STARD7 NFATC2IP UNC5C CTTNBP2NL LEPR G3BP2 STOML1 DMRTA1 DNAJC21 MRTFA CRABP1 PLEKHO2 PAM SIRPB1 GALNT14 JAM2 ZFAND2A BCAR3 RPN1 COG1 CAD PALS1 KCNN4 TTLL4 KPNA4 REPS1 TIGD5 TMEM217 HADHB NECTIN3 ZNF622 WDR37 HSD11B1L CDKN2D SNX9 HDAC10 PITPNB INSM2 TMEM129 ZNF512 MALSU1 ELK3 STEAP3 KIF23 RCAN3 SLC12A7 CDH15 LRP1B ANAPC11 PIK3C3 NDUFS1 UBA7 CD44 SH3GLB1 CYB5A ST3GAL3 TMEM260 MRPL58 EIF4B FPGS SLC25A13 PIGU CHKA TULP3 CORO6 FOXN3 MRPS34 CRTC1 R3HDM4 CREB5 TMEM102 ZNF580 CBX7 POGLUT2 SPPL2A JUP CDC42BPA GP5 GOLGA1 FBXO32 FOSL1 RAB5C ASCC3 SLC75A1 CALD1 CBX1 HCN3 CHRNG FNDC5 SFI1 TIMP3 OSER1 NDN IRF2BP2 MAPKAPK2 RPL29 ATF7 PRDM5 CD302 ZNRD2 TMPRSS3 SASS6 PFN4 OGN CARD8 RAB33B BAIAP2 SFSWAP CSAD SUPT3H MELTF CSRNP2 SMIM29 SMC4 CRY1 ZDHHC24 NOL4 TMED1 INPP5A PTDSS2 MYOM2 LIPT1 ATXN2 PARP3 CD300LB VAT1 NFKBIZ SQOR TCN2 SHROOM3 TMEM41A SERPINI1 TRAF3 MST1R ZFYVE9 TMEM44 TUBGCP5 DNAJC3 BRF2 NSMCE4A AJUBA CLMN WDR24 TUBA1C ENTREP3 UBR7 SOAT2 SPOUT1 TBC1D10B RING1 PHF1 ERC1 KIF6 ZNF254 PAOX NCDN SLC15A4 RBAK INHBB WAPL NIT1 PSTPIP2 SPR KCNK4 STK32C MBD4 SEMA5B IFI44L UGGT1 MTARC2 FAM120A UTS2R ADGRL2 EPCAM ICAM4 KANK1 SORD DGCR6 KRTCAP2 CXCL16 SLC2A1 CNIH4 APBA1 ZFPM1 HACE1 RNF19A MTPN ACVR1 ANP32E FICD CHD6 EPB41 NARS2 TOMM34 IL17RA KLHL7 PRKACB ITGA6 OSBPL8 LMNB2 WIF1 DUSP5 CRELD1 EPAS1 ABHD14A GSTP1 CHPT1 CHCHD5 CNOT1 INTS15 POLR3E HPS4 PNRC2 KLHL11 MICU2 GNA14 IFT88 PGLYRP2 DUSP1 IMP3 TPK1 APOBEC4 PIGF H1-10 B4GALT1 GLI1 URI1 ITGA5 MRRF TWSG1 SPEF1 FLNC RUSF1 CARF NRP2 VKORC1 NSMAF IKBKB ZNF276 DUSP4 MXD4 STIMATE ENO1 SFXN2 CPA6 TFR2 LTA4H PTBP3 ATP6V1E1 FOXN2 PSMA5 UCKL1 CTNNA2 AIF1L CCDC59 NOG CNIH1 ZNF77 GPC5 PNPLA7 SLC37A4 DACT1 NTN1 ANAPC4 PRIM2 GON4L RAB21 ZNF488 EPB41L5 GPS1 AFF1 PPRC1 KDSR KHDRBS3 CTNNBIP1 SLC12A2 HSD3B7 OGFR EPG5 MALT1 TRIM33 RBPJ TROAP TMEM109 NRTN PPP1R10 TRIM45 AIDA HDLBP DYRK1A LHPP PCYT1A LILRA1 TSPAN31 RAB4B AKT3 CLEC4E ZNF304 NCKIPSD MTRES1 EDARADD DSEL AOPEP PSRC1 CHERP ONECUT1 PSMA7 EYA2 EAPP HIF1A IFNA2 AP5M1 NF1 NOP14 NAP1L1 EPHA2 ERGIC3 SNRPD3 GTPBP2 LGALS2 BTBD10 KCNE3 GSPT1 KCTD9 NTAQ1 PIGY RTN4R PODXL TUBB6 PGAP4 NLK SMIM19 PYCARD CCDC88A SELENON HSP90B1 PAPSS1 AKR1C3 LBR DGKZ PHYH ST6GALNAC2 BID BCL2 ROMO1 BCAT2 DEDD2 SCG2 CHRFAM7A OR2B6 CTSL HSBP1 PIGG PTBP2 ARPC3 TMEM115 DOK2 HECA HDAC1 IFNGR2 CTSZ ITGAM MFNG TPGS2 GLT8D1 ERAP1 PKNOX1 GPR157 RAB3B ADAMTS2 ITM2B PCGF5 CDKN1C PLEK ST13 HCFC1R1 LYL1 SLC25A15 PDCD4 INTS11 PTTG1 KBTBD7 HNRNPL SNX20 VNN1 TUT4 ZNF273 ADD1 AGO2 ATG4C QTRT1 RIMBP2 FBXO33 TAPBP TIGD6 SRM SLC66A1 CENPQ CMPK1 CA11 DYNLT5 TSPAN1 NCKAP1L FAAP20 KRAS UBE3A EMP1 KRT20 NXPH3 ELOVL5 RDH11 TRIO ADGRL1 TTLL1 HNRNPA0 C1orf198 CRHR2 ARV1 SAFB ICA1L SLC35F6 TUBB4B MIEN1 RASSF8 NTN3 POLR2G USP13 DRC10 CYB5D2 FLOT2 RARB ANTXR1 PCLAF GOLGA2 BRCA2 CRLS1 POGK RABGAP1 STK32B IDH3A SLC49A4 FAM120B EFCAB11 PSMD14 GORAB MAN1A2 PLCB3 RASL10B AP1G2 EIF1 APPL1 TEDC1 RGS17 NME9 CDK12 PCDH15 HNRNPAB KCND3 SAV1 MTCH2 AIPL1 AMH NOTCH2 PABPC1 GCN1 TTPAL RNF133 AP4S1 CTSA TMEM184C SEPHS1 CFD PPIL2 NXN CSGALNACT2 CIITA ZFAND6 ZNF526 CIDEA MINPP1 SLC25A22 MRPL54 INPP4B C19orf12 SPG7 TUG1 MTIF3 AKTIP ATP5F1A SLC1A3 TCHP ZW10 ST3GAL4 GPX3 BBS10 DTL LYSMD4 SLC43A2 RPLP2 MRPS9 FOXP1 DPP3 COPG2 BAP1 IPO13 ULK1 IRF2BPL SBNO2 P4HA2 MAP2K1 OR2L13 RPS6KA1 EEF2KMT ZNF184 ADCK2 GRAMD2B DDX31 EHMT2 PRKAR2B EVA1C ULBP2 MLC1 PLEKHA8 GDE1 SAPCD2 MC5R USP2 EFNA1 CCDC110 HBP1 TYRO3 ITGA9 CASZ1 TXNL4A CFL1 MCEE ARHGDIB USP32 ITPKB CYCS PTMS FZD6 MED13L DCAF10 ABCD2 FASTK GNMT RYK USP37 ARMC7 ECHDC3 TMEM165 ASCL2 TMX4 USP8 CMTM6 TYROBP FEV KIF13B AKAP5 MVD CD9 SLC33A2 HACD1 LRRC32 MAPK12 RPL10A CNOT4 BCHE DUSP10 DUSP23 RNF139 FARS2 MAFK VASN NSD3 LOXL4 SEC24B ARMC9 ABI1 ZNF662 TTLL12 CCDC183 ARHGAP45 RAB2A RANBP1 BAZ1A CTSD CTSV TWF1 FHIT FBP1 AGK TM6SF1 SLC17A2 WDR6 WDR64 DGCR6L MAGOH CD46 GALT CCND2 USP7 PRKAB2 NAV1 SNAP25 POPDC1 TMT1A RELB RPL9 N4BP2L2 NCOA2 RNF146 SP4 NT5C1A METAP1D PINK1 EXOC8 CBX2 CMTM4 ABHD12B SLC27A3 ATOH7 ARL1 PHF21A TDRD7 NAV2 SAYSD1 IMMP1L PUM1 OSBPL5 RAB42 DBT DDAH1 TLNRD1 SLC35E3 PLAC8 CCNB2 C1orf21 CTNNB1 CFAP20 TAX1BP3 RORB STX2 USP6NL MYL6B CLASP2 ABCA1 CFL2 PLCB2 CFAP206 ANKRD39 FOXK2 SLC39A3 CYP46A1 NDUFB2 SON NDUFAB1 DPYSL3 PCGF2 LARP6 COMT MAP4K1 ACSS2 SCN2A PPAT MAP3K11 RPL22 SCO1 TACR1 KIF1C DNAJC11 KDM5B FAM167A CSNK1E PTCH2 RCBTB2 FSD1L LARP1B EEF1B2 RET ANXA5 RAB32 CREB1 LOXHD1 PRNP UNG ARFGAP1 THBD TMEM126B ORAI2 LRRN2 SLC35D1 PDE8B USP10 MAP7 IGFBP2 HS3ST3A1 ECI1 LY6E CHCHD1 MTMR2 PAK2 RBKS RAP2B ACLY KCTD17 NHERF2 IFNGR1 DICER1 XBP1 PAK1 UGDH ADAMTS17 ANP32B ZNF84 NOP16 CAPNS1 TJP2 FBXO15 FLII TANK NAPB CYP39A1 MEF2B NRF1 TSLIG1 MAP3K10 LRRC20 MOV10 RITA1 DPH7 MRPL12 GPAM PSEN2 RAB5IF CDC34 C1orf52 GUSB TUBE1 ZNF512B MRPL1 CASP10 FAHD1 SLC4A1 ITGB2 KCNS1 SATB1 SUGP1 LRRC51 REEP2 ATG4D YWHAE CD38 CDH7 KCNAB2 IGFBP3 KCNH8 PAF1 DUSP8 MYC ZNF570 WWC1 SLC37A3 MRPL55 CMAS IL20RA PPP1R9A KCNJ4 VWA5A GLB1 CHPF BBC3 RAB6A PAFAH2 FRA10AC1 IGDCC4 CACNA1S TMEFF2 PHACTR4 LASP1 WSB2 CDS1 CSTF2T TACO1 HAUS1 AHNAK TCAIM DPH1 MSI1 ZNF550 SLC6A1 CCNE1 FA2H GGT1 NUF2 ECE1 NIPA2 SP140 SLC25A37 MYH11 ZNF277 AGO3 PPP1R11 CDIPT MYCBP SIPA1 DHCR7 WHRN LIMS1 SERPINE1 FANCC UHRF1 SLC39A6 HIP1 RHOC TBX6 PKP4 ATP11B NMI POLR1G ARMC2 IFT81 ENKD1 UPK3B OLA1 FIP1L1 PNOC YAE1 DOLK SNRPB2 HLA-A PHF13 WDR76 USB1 ZNF624 RPL7 BORCS6 HMGN3 PTPRC SRP68 TBCC CYB561A3 EDEM1 LNPEP CNOT9 PARVG ESF1 C10orf95 SEC11A CIAO3 GTF2A1 SNX10 ZNF491 PTPRJ RB1 TRIM58 BAG4 CACFD1 NDC80 SYDE1 DAB2IP INTS10 CUX2 CAMKMT UFD1 TLCD4 PTPN18 STRN4 ZNF160 WNK1 FAM162A WLS WDR17 NUTF2 YWHAQ EWSR1 C3orf62 LILRA2 TMED3 EDNRB B4GALT3 SSH1 GAB2 UQCR11 NOL4L LHX4 HTATIP2 TXN CDC42EP1 FAU FBXO24 CCNG2 DNAAF11 MAGI3 NCK1 SGK1 HTRA2 NACC2 ATP5F1E LAP3 TMEM45A BLOC1S3 SLC12A6 RPS9 JUND SLC25A29 JAK1 ZNF296 BRD2 VTA1 HEY1 ODAD2 C6orf62 TIMM44 S100A10 MERTK CHFR HAMP VPS37A PVR ZNHIT2 BBS1 JUNB PACSIN2 DDIT4 NUDT5 TPRKB AFG1L SLC25A32 SBDS FAM76A CYP4B1 PRDM15 MRE11 RRN3 ACADS HADHA SSPN ALDH18A1 KCNA7 MTF1 EXTL2 NLGN1 PPARA HDAC5 H4C14 SHISA5 FBXO28 PDS5A PHKG2 HROB TAMALIN NMNAT1 ABLIM3 MAP4K4 KCNH5 SPATA12 PPM1D GHDC KBTBD4 COG5 STX1B RDM1 XRCC5 ANKRD9 ITPR2 SPATA1 TRAPPC10 JAG2 PMM1 PCDH7 GMFB PDCD6IP MACROH2A2 NUP35 TTC8 RAPH1 PEX5 CCDC181 PIP5K1A RABGAP1L SIRT2 MIGA1 ENTPD5 SEMA6C NFKBIA NMT1 GCAT OSTM1 MXD3 ADGRE3 RNH1 ALDH3B1 DPP8 RALGAPB TPM3 PRRG4 PPP4R3A NEURL2 BFSP1 LIPG SLC26A7 SLC29A2 ANKS1A NR2C2 AQP12A PEX10 PTPN13 ZNF367 DDX23 TCP11L2 TRAIP BMPER FBXO7 IFIT1 CRISPLD1 PLEKHA5 CSF3R SECISBP2 UBE2G2 RABIF FANCA NANOS1 ATP5PF ZNF641 SGTB RCC2 RBM17 DHFR AIM2 ADAMTS14 RAB15 TIMM13 CAPN15 SLC39A14 EIF2AK2 IL4R TIPARP FAABTP HK2 PLEKHB2 IFNAR1 VMA12 KIZ ATG10 PIM1 SLC24A3 AXIN2 CSTF1 DMAC2L CTDSP1 ADRB2 IGFBP7 SLF2 DHX38 STK25 MPHOSPH10 FGF2 H3-3A YIPF4 MAP3K20 CCDC7 TAF13 PAQR5 CST3 PTPN22 ITGA1 ICA1 COL18A1 RNF220 GPR180 PPP3R1 TAOK3 ABL2 ADRM1 PRKDC ELP3 KAZALD1 RAB14 H2AC8 FEM1B ST8SIA1 ADAMTS15 DEPDC4 NDUFAF7 KAT2A PHF2 AVPR1B CDSN PARD6G RUNX3 GAD1 ZNF202 PCBP1 MRPL51 NAPRT ARHGAP33 ARID1B HOXB5 API5 DSG2 ZEB2 RCN2 TRRAP PACS1 TOM1L1 SLTM RCL1 TNFRSF10C CASP6 TAB1 YBX1 CORO1A CBX4 TAF12 ACCS ZNF395 HSPA9 RAC1 CDCA5 JAZF1 CAPN10 COMMD9 GSC2 ADISSP SLIRP RGS1 PTAFR SOD1 GNS PTPN14 FUT3 SSH3 AFG2A ZNF230 ZNF267 CSNK2A2 FOS ATOH8 NDUFAF3 H2BC21 PITPNA PPP3CA USP33 TESK2 PYCR1 NAA35 MKRN2 FANCF ALKAL1 YIF1B MRPL42 KLHL23 ELOVL1 ZNF219 POM121 NDUFAF4 SEC31B OSGEP CYB561D1 ZNF414 RPS14 KTN1 GAN CARMIL1 DDOST DYNLL2 STMN3 TRAF4 CRYGD CD84 IL16 MACROH2A1 MRPL10 ABHD1 CLPSL2 AQP3 TIMM23 P2RY14 IGF1 NRBP1 CSNK1G1 RTF1 TAF10 ZZZ3 CYB5B FAM3B HSPBP1 EIF4ENIF1 ADORA2B TRIM26 ADCY1 GGCT PTGDS ALX4 CDK19 FGFBP3 E2F7 TNNI3 OXCT1 LRRIQ3 CETN3 MAGI1 RAB28 ZNF497 TCL1A EML3 PTGR3 ANTKMT DYNLRB2 CACNA2D2 TLR1 ZNF593 MAPRE1 PPIF TSPAN14 EDRF1 SELENOW GNB4 HOXC5 TRIM8 CHUK PROSER2 EDN1 GPR155 TUBA1A UQCC1 LAMC1 ATAD3A PSAT1 PRPF6 SSRP1 MYL6 EMG1 YIPF1 CAMK1D SEMA7A MBTPS1 NXT1 ZNF235 EIF3A TCF12 ZNF135 IPMK CLASRP CTSB KIF27 MIDEAS ELAVL1 PPP2R5A MPL LGR5 CALCRL MAP6D1 SLC27A4 GMPPB HOXB2 CCDC3 GYG1 IER3IP1 SH3BGRL2 MYOF EXPH5 VDAC2 GRHPR RNF38 STK17A NLRP12 ATG101 CPT2 SERGEF ATAD3B FEN1 TPCN2 TNK1 ATP5F1D COG4 PPP4R2 B4GALT2 MRPL40 TRIM9 ZNF549 FBXO27 PRR3 PTK6 BZW1 AGPAT1 LIN9 BAG2 TIGD3 HNRNPDL SMG6 CACNB1 APOE NEURL1 NEFL NPPA ADSS2 ABCC11 ACTB M6PR PKP2 SYT17 DTNA ADGRG6 STYX ARFGAP2 FAHD2A CHKB PPFIA2 UFL1 TIPRL KIF14 LIG3 PDCD6 TOP1MT CMTM3 IKZF3 DMBT1 FZD1 CARM1 REM1 SCO2 C5orf15 MMRN1 PLXND1 UST GLG1 TBC1D20 IMMP2L GTF2IRD2 BTBD2 MKKS ZFP36L2 MRFAP1L1 IRF1 TP53INP2 JAK2 PARG KIF11 SYNGR2 VWC2 BLMH TGIF2 OCLN CNOT3 TRIOBP ORC4 TSNAXIP1 XPO7 OTUB2 MPST DCK MAP4K3 ABLIM1 TSEN2 SYNJ2 MYO1C P2RX6 RASSF4 CTSC UBE4B TP53BP2 PPP2R1A TBATA IDH1 SETD7 PDZD2 PIAS4 ANAPC5 NAB1 PPME1 PRPSAP2 NELFA VWCE TNFRSF12A NOCT FBXL12 ENTPD6 TIMP2 ZNF7 DEK TMEM147 PROSER1 PPP4C CDC14A TLE3 ARHGAP12 NCBP3 RGS9BP GAB1 AK7 ERICH1 FLI1 REEP4 CA12 TRAF2 BRAF KCTD7 HPSE DNAJA3 GABBR1 C22orf23 NAT9 MT1F PDP1 TRMU NIPSNAP2 SARAF UBE2J1 RASSF1 FAM216A CHST6 DPAGT1 CPNE3 PTEN TLX2 ARHGAP24 DMTF1 NEDD4 PIK3CD RPL8 MED18 PABPC4 SEMA3G LTBP3 FABP5 PPAN PIK3R2 NDUFS5 MKRN1 ADI1 MTRF1L MYDGF IGF1R VRK1 RRAGD CHD2 ZNF621 NFATC1 ATP5ME COMMD2 FAM114A2 SNX21 TCF4 MGST1 NNT NELFB PPM1E GNE ENC1 MANSC1 PHKB MRPL41 HOOK1 FBXO8 VIP DDIT3 MS4A4A CLIP1 PRRT2 ARL14EP IFI27L2 ZNF345 ATXN1 MUC1 KHK EMC9 APH1B SPSB2 MANBA PASK NACC1 BCAP29 ELP6 YY1 EIF2S2 SLC25A25 HM13 NAE1 USP14 ELOA PIP5K1B ANKRD12 BTRC POLD2 AP1B1 CX3CL1 UGT2B4 BRAT1 ZNF670 LIN7C IGF2BP2 PTGDR2 TRAPPC1 NCOR1 GAS1 LTAP1 WRAP73 PLAAT5 CEBPB RIC8B SLIT1 PARP6 BBLN TBC1D31 CTBP1 CRABP2 PRICKLE1 ACOT11 TCEANC2 HS3ST3B1 GPC6 SLC66A2 CAMK2D LRRFIP1 PCSK5 STARD3NL KHDRBS2 PCOLCE2 RAB35 DERL2 DAAM2 GET4 SCAMP1 AGTPBP1 PALM2AKAP2 OLFML3 COLGALT1 ERP29 FBXW9 KCNQ4 PDGFA TEX264 ITGB1BP1 NMRK1 SPG11 ADRA1D SH2B3 ZBTB21 PRUNE1 TTF1 SPTAN1 DRC9 NUSAP1 KIF2C PSD3 SLC39A8 KIAA2013 GALNT7 PPA2 ITCH MSRB3 SCD5 POLG TMEM33 GLRA3 ACOT7 IFFO1 DR1 CGGBP1 KCNQ1 DST FCF1 PPM1J HLA-DQB1 TLE6 RND3 RECQL4 COL27A1 CBX8 CREM NOMO2 TSPAN9 GDI2 GSS PAK4 LDHA SPSB1 MSRB1 RBPMS ATF6 INSIG1 IMPDH2 KDELR1 KCNQ5 ZMYM6 SDF2 ELP5 CBY1 ADAMTSL5 XPA TP53I11 RPS6KA2 UBL3 PYGO2 GAPDH HTR6 SF3B2 RAPGEF3 GOLGB1 UBE2E2 EFHD2 ODC1 MYO1B MRPS30 FADD PPIL3 GGA3 UNC13B TIMELESS TFEC AMDHD2 RBM39 MRPS7 SP1 SPATS1 SLC12A4 PTPN1 ABCA2 ADAM15 TARBP2 PLK1 ATP6V1H CDC42SE1 PTTG1IP LDHB BNIP2 KDM1A PGAM1 MED27 USE1 CORIN ETF1 MESP1 FN1 PDHX KCTD15 ABCF3 LLGL1 STEAP2 PIK3R3 ITPK1 FOSB KBTBD3 SRP9 CLGN FLT1 ASPHD1 LZTR1 PPP1R15A PRTFDC1 RAB1A DGAT1 CHCHD6 HINT3 TECR QSOX1 CHRM1 SLC1A1 PIP4P2 TRIM65 COA7 ANGPTL2 LURAP1L PLAU RAB38 RFTN1 UCK1 ZNF337 SLC44A1 JPT2 FAM161B KCNIP1 PSME2 ABCC4 MAP2 GCLC ART5 MAD2L2 STIM2 ARL4C SHLD2 SPC25 ZNF264 SLC30A7 FN3KRP TAF1D ZC2HC1A EIF2B1 NUDT16L1 NCOR2 BIRC5 RNPS1 ULK2 MRFAP1 SRSF3 TMEM42 LGI3 MN1 NMUR1 CGREF1 SURF4 CACNA1H GADD45A ZC3H15 RAB3IP ZNF551 ARID4A KCNJ6 RPL14 KCNQ2 BCL7C NTSR1 ACBD3 VAMP3 LYAR SLC25A39 HIVEP1 ZNF517 CASP2 CDC25C FASN VAMP8 IDE RNF138 TCF15 TCF3 USP38 EDAR C1QB BARD1 EML1 KIF3C TET1 ADGRB2 FAAH TOR3A CASP8 PDIK1L KDELR2 SMAD1 TPI1 BRI3BP CNST GRID2 NOAZFP TOMM40 TP53BP1 SYVN1 LRATD2 KBTBD8 MGAT1 CDC45 ACYP1 HIGD1A POLR3D STRADA SCAMP3 HSD17B11 PYGL MCM10 SFXN4 SMOX ARPC5L HAP1 FAM151B SLC2A6 CPNE8 SUGT1 ZNF420 NAA15 MRPS26 P2RY11 TRHDE CTNND1 XPNPEP1 CRAT SPTA1 CHRNA4 ECH1 TM2D3 ZFTRAF1 BTG1 PHF12 SLC29A1 TOE1 TRMT1L UFM1 IFRD2 HTR2B CTBP2 HNRNPF UHRF2 LATS2 SDS SEC24D DONSON FANCL CTSH SRSF2 HSF2 BRWD1 NECTIN1 MMS22L RPAP1 KAT7 CLTCL1 LIMD1 RTRAF SOCS2 PACC1 SNRNP200 ITPRID2 DLK2 WFS1 POPDC3 TMEM11 HOXA1 UNC79 PIK3CA RAD54L COG3 GLRB HOMER1 DOCK2 GNB2 ZSCAN9 LENG1 DPF1 UGGT2 RBM4B ZBTB49 SCAP APBB2 CBARP PPARGC1B TYMS LTBR CEP97 HABP4 PDIA5 LPIN1 GALNT1 AGFG2 RBM15 JUN LANCL1 MDM2 MICA ZNF366 CHMP2B RGS18 PKD2 MICAL1 ENDOG CCDC106 VCL ITIH1 SERPINB6 FLRT3 EIF4G2 KLHDC7B PPARGC1A DNPH1 KLC1 SF3B6 DCP1A CCDC47 DGKG STK38 MUTYH ARFGEF2 EGLN2 ULBP1 MRC2 PCSK4 ZNF281 COPA MMP2 ATRN HDAC11 RPL27A ZNF703 RANGAP1 MTHFR C11orf24 RTCA CACNA1G F3 VEGFB MEST PPT2 UBA2 ATG12 CD300LG MAP3K5 QKI GADD45GIP1 RHOV SLC18A2 UBE3C PDXK IFI44 CLIC3 SIAH1 UPF1 PTGS2 TMEM17 DNM3 BRAP ASIC4 SNX29 CBFA2T2 WNT3 GDPD5 GRB2 CDC40 BPNT2 POLR2E MBOAT7 CEP83 RANGRF SKIL UBA6 PPIL6 POLE ZNF322 ALDH7A1 POFUT1 PRR7 DNAJC28 GOPC GCNT1 GLT8D2 ELMOD2 DZIP1 PDE1A ZSCAN25 MEGF11 TARDBP CDKAL1 ACKR3 ZFAND3 KLF6 TRIAP1 PRSS35 ACAT2 ZNF710 EXOSC5 RSBN1 NUDT16 ETV1 BCAS4 BMP4 PSMD6 P3H1 NR1D2 RAB20 YTHDF1 IL15RA MAST1 BBS5 SRD5A1 RAC3 NECTIN2 LRP10 NKTR MGP ALG14 LPXN PSPH MTERF2 FH ZDHHC5 ATL2 SEC63 DAZAP1 MIA2 PIDD1 KCTD13 SNX4 LRBA ISYNA1 UBE2N RBM19 PACRG RBL1 MELK H1-5 MTX2 MMAB ASPHD2 STAC PNRC1 IMPACT RNF166 RWDD2A SYK CAV1 PRMT1 PEG10 MICU3 CORO7 TGFA TUBB2A SHB CD37 ATR SNX5 USP15 BIK ANGEL2 TNKS SFRP4 PRDM1 CTNNBL1 COX10 CDC6 RPL27 GNAS SCN2B DUSP7 OAT PLAA ACSL1 ZBTB43 SNX7 NPTN NAALAD2 WRNIP1 MRPS18C GBGT1 GALE ZNF287 CBFB PLEKHF1 TRMT2A NASP PANK1 EIF3G TRA2A CNP SRF PSME1 ICMT PAN2 ZNF10 PTGER2 FTSJ3 DRC7 MREG NFYC GPX4 ESYT1 PPP6R2 SLC35B3 TMEM70 VTI1B TTC4 C18orf54 MAN2C1 EFCAB13 MLLT10 FBXL8 WRN KLK13 DNM1 PLK3 RPS3A SLC25A10 CRIM1 HOMER3 PDCD10 GTPBP1 SLC5A5 PTRH2 HOXA13 CDH6 SLC20A1 TUBGCP3 PLA2G12A PROS1 CBR3 SFRP5 IL18RAP CD63 ABI2 IRX3 NPAS3 ABCG4 STK11 KPNA2 GRPEL1 LAPTM4A METRN NHERF1 ASTE1 ZNF140 FAM174C GUCY1A1 MYO1E UCHL1 TSPO UCHL3 ASGR1 LSM6 SCAF8 SCYL1 ZNF688 ZNF85 SOSTDC1 GABRB1 TGFBRAP1 PEX3 TEX261 CYBRD1 SNX6 NFKB1 CARNMT1 WFDC3 PRDX6 IFIH1 TMEM98 GOLPH3 NDUFA10 IP6K1 SIVA1 BANK1 HLTF MCAT IREB2 CYB5R3 BTAF1 NOL9 DNAJB6 TSGA13 SMC3 TAF7
Column: NIHMS247005-supplement-5.xls-suppltablS2online_txt-Unnamed_11
Caption: sites, of which the majority (2510 sites) were hypomethylated compared to controls (Fig. 4d, **Suppl. Table S2**)

Paper: PMC3003755
